Source: Rummagene, which extracts columns of genes from supplementary tables. Genes are given as human symbols even where the study used another organism, and not in the table's order.

Genes (8): TNF, IL4R, IL4, IL10, IL13, LACTB, IFNGR1, IFNGR2
Column: main.nxml--Gene
Caption: p-value and heterogeneity (I2), effect estimates of the best genetic model were presented in **Table 3**  Meta-analysis of estimated effects of genetic variants associated with BL-allergyCaseFceRIbIL4RIL4IL13IL10IFNGR1IFNGR2TNFALACTB

Genes (6): HLA-DRB3, C5, HLA-DRA, HLA-DRB1, ZNF300, HLA-B
Column: main.nxml--Genes

Paper: PMC10541471
